Source: Rummagene, which extracts columns of genes from supplementary tables. Genes are given as human symbols even where the study used another organism, and not in the table's order.

Genes (34): MMP9, TGFBR2, KRAS, SERPINE1, CASP3, STAT5B, HBEGF, PAK1, MAPK1, SMAD2, CDC42, EGFR, ATM, TLR2, TGFBR1, CDKN1A, ESR1, NOS3, SIRT1, FOXO1, CRK, SMAD4, IRAK1, TP53, RAF1, IRAK4, CAMK2D, BECN1, JAK1, CCNB1, CCND2, PIK3R3, FOXO3, SOCS3
Column: 41598_2025_15248_MOESM1_ESM.xlsx-S4_Pathways-Supplementary_data_S4_Pathways_associated_with_significant_miRNAs_and_corresponding_experimental_targets

Paper: PMC12371099
